Gene lists read by software from the paper's tables and supplementary files (Rummagene). Names were converted to human gene symbols, whatever the organism studied; row order is not kept.

Genes (42): AHR, ATF4, CEBPB, CEBPD, CREB1, DDIT3, E2F1, EGR1, EGR2, EP300, ETS1, FOS, GATA1, HDAC1, HMGA1, ING4, JUN, JUNB, JUND, KLF4, NFIL3, NFKB1, NFKBIA, PPARA, REL, RELA, RXRA, SIRT1, SP1, SPI1, STAT1, STAT3, STAT6, TFAP2A, USF1, USF2, VDR, WT1, XBP1, YY1, ZFP36, ZNF300
Column: 12864_2023_9275_MOESM2_ESM.xlsx-Φύλλο1-Transcription_factors
Caption: Supplementary Table 2. List of Compounds that are predicted to reverse the monocytes signature in SLE, derived from the iLINCS platform-based drug repurposing analysis

Genes (165): ABTB2, ACACB, ACSL1, ACSM3, ADAMTS5, ADARB1, ADM, ADORA2A, ALOX5AP, AMIGO2, ANKRD22, ANKRD28, APBA1, AREG, ASB13, ASNS, ATP10A, B4GALT5, C1QB, C1QC, CCL20, CD109, CD22, CD55, CLEC11A, CLU, COLEC12, CST7, CUL1, CXCL10, CXCL2, CXCL3, CXCL8, CYCS, DDX60L, DNAJB11, DUS2, DUSP5, DZIP1L, EFNB1, EMP1, EPSTI1, EREG, ETV7, F3, FAM217B, FCAR, FCER1A, FCGR1A, FFAR2, FLT1, GBP1, GBP5, GNLY, GPR34, HAPLN3, HCAR2, HCAR3, HELZ2, HERC5, HERC6, HSPA5, IFI27, IFI35, IFI44, IFI44L, IFI6, IFIT1, IFIT3, IFITM1, IFITM2, IKZF3, IL1A, IL1B, IL1R2, IL1RN, IL23A, IL2RB, IL2RG, IL6, INCA1, IRAK2, IRF7, ISG15, ISG20, ITGA7, KANK1, KDM6B, KLF5, KLF6, KLHDC7B, KLRD1, KREMEN1, LAMB3, LDHD, LGALS3BP, LGR4, LMNA, LY6E, MCTP2, MX1, MX2, MYO10, NAMPT, NOPCHAP1, NTSR1, OASL, OTOF, OXSR1, PALLD, PARP9, PDIK1L, PFKP, PLEKHG2, PLEKHG4, PNP, PNPLA8, PPP1R15A, PRF1, PTGER2, PTGFR, PTGS2, PTX3, RGS1, RHOH, RRAD, RSAD2, SACK1G, SCRN1, SERPINB2, SERPING1, SGMS1, SH3BP5, SIGLEC1, SLA2, SLCO4A1, SNX22, SORL1, SPAG5, SPATS2L, SPSB1, SRGAP3, STAT4, SYNJ2, TAP1, TENT5C, THAP2, TIGD3, TMOD2, TNFAIP3, TNFAIP6, TNFSF15, TREM1, TRIM2, TRIM25, TYMP, UPB1, USP18, ZDHHC9, ZIK1, ZNF16, ZNF205, ZNF254, ZNFX1, ZSCAN12
Column: 12864_2023_9275_MOESM4_ESM.xlsx-Φύλλο1-Ensembl_ID; 12864_2023_9275_MOESM4_ESM.xlsx-Φύλλο1-Symbol
Caption: Supplementary Table 4. List of Compounds that are predicted to reverse the monocytes signature in SLE, derived from the L1000CDS2 platform-based drug repurposing analysis

Paper: PMC10114456
